Source: Rummagene, which extracts columns of genes from supplementary tables. Genes are given as human symbols even where the study used another organism, and not in the table's order.

Genes (7): ADCY9, GFRA1, HHIPL1, TIE1, ITPKB, ZDBF2, TTC34
Column: mmc12.xlsx-mQTL_brain_hypo-Gene_-5k

Genes (8): TIE1, ZDBF2, GFRA1, ITPKB, TTC34, CXCL12, ADCY9, HHIPL1
Column: mmc12.xlsx-mQTL_brain_hypo-Gene_-5k_1

Genes (6): TIE1, PPP1CC, HHIPL1, CYB5R3, TTC34, NOSIP
Column: mmc12.xlsx-mQTL_blood_hypo-Gene_-5k; mmc12.xlsx-mQTL_blood_hypo-Gene_-5k_1

Genes (125): GSTCD, GRK6, YDJC, PCDHB11, MSI2, STK39, CCDC166, ATP11A, C1orf174, ITPKB, DPY19L1, PKD1, GFRA1, PCDHGA9, PTX4, PRDM12, PIK3CD, AGAP1, OSR1, GLUL, PCDHGA8, ZIM2, KCNMA1, HHIPL1, ARHGAP27, PCDHGA4, CPTP, SEMA3B, CBX4, JPH4, CRNKL1, ZDBF2, ANKLE2, SHC2, ORMDL3, ATP9B, DLX1, GBE1, PLEC, RPL27A, PCDHGB1, BICRA, TJP2, NOSIP, PCDHGA6, TM6SF1, PCDHGA3, SRPK1, CHMP6, TPGS2, BAIAP3, ZNF707, PHLDA3, ZNF267, STAM2, SLC25A15, CDR2, EPB41L4A, PCDHGB3, CYB5R3, CHEK2, GNPTG, KDM4B, PAX6, CFAP61, SLC6A15, PTPRM, PPP1CC, CCDC116, PCDHGB4, P2RY6, PCDHGB5, FBXO30, KIAA1328, FBXW7, GNG3, HAPLN2, LURAP1, ANP32B, ADAMTS9, PIEZO1, UBN2, CXCL12, FOXP1, CHP2, CNGA3, PCDHGA1, BSCL2, ZFR2, PCDHGA5, INTS11, CDC42EP4, ZMIZ2, GNA11, SLC49A3, RPRM, RAP1GAP2, C5orf15, HSCB, PCDHGA7, NRXN1, PCDHGA2, RIPK4, LSMEM2, TAS1R3, PCDHGB2, KCNH3, INTS12, TPPP, POMGNT1, RABL6, MAPK8IP3, GSE1, KCTD8, GPR25, TGFB1I1, DYRK3, POU6F2, BTBD1, STBD1, ADCY9, FAM47E-STBD1, ITGB2, TIE1, PEG3
Column: mmc9.xlsx-Hypomethylation-NA_2

Genes (109): HECW1, GPRIN2, RNF213, NFATC1, ARMC7, BUD13, ERAL1, ACTN1, DACT1, CCDC77, ERBB2, RGS20, NBPF8, RGS14, FOXJ1, MRPL39, PGAP3, UBE2S, LSM3, GET1, CD8A, CMTM8, IL12RB1, KIFC2, STMN1, TNRC6B, RPS19BP1, KDM5A, NBPF20, IFITM10, SEC61A1, PI4KB, CENPK, PLEKHA4, KLF16, SNTA1, FCHSD2, NAA40, ZSWIM4, RLF, RBFOX3, ANKRD42, CDC14A, TAPBP, MOB2, KCNQ2, ERCC5, AP4E1, NPM1, TTLL6, ADAMTS10, HNRNPUL1, DAZAP2, SYT15, LHB, CELF4, ATP5F1B, ATP6V1G1, PITRM1, SCGB3A1, LIN52, UCHL3, CDH22, LMNB1, PRAP1, ARHGAP11A, H3-3B, FAM162B, MAP4K4, ERCC1, WDR18, RINL, ETV2, AMZ1, PTPA, NBPF9, FOSB, XPC, CRAT, PSMC1, MAST3, ZNF573, SPTBN4, ADI1, RMND5A, TTC39B, PPP2R2A, PAX2, PNPLA6, SRF, COL18A1, BCL11B, TAFA5, C19orf84, PPWD1, VPS53, CSNK1E, WRAP73, KRAS, GPX1, GLS2, SLC44A3, ALDH6A1, BRPF1, RNF220, DIMT1, HSD17B14, LRRC8B, BIVM-ERCC5
Column: mmc9.xlsx-Hypermethylation-NA_2

Genes (124): FOXP1, SEMA3B, PEG3, EPB41L4A, PCDHGA5, CHEK2, CXCL12, SHC2, CRNKL1, PIK3CD, RAP1GAP2, PCDHGA4, CBX4, PIEZO1, PTX4, FAM47E-STBD1, PCDHB11, PTPRM, PCDHGB2, CYB5R3, YDJC, TPPP, UBN2, CFAP61, ORMDL3, PLEC, CCDC166, TM6SF1, MAPK8IP3, PPP1CC, CHMP6, TPGS2, INTS12, GBE1, PCDHGA2, BICRA, RIPK4, AGAP1, LSMEM2, GRK6, ANKLE2, STAM2, PCDHGA9, PCDHGA3, GLUL, PCDHGB3, CDC42EP4, SLC49A3, GNA11, STBD1, BTBD1, DYRK3, C5orf15, BAIAP3, LURAP1, ITPKB, KIAA1328, ADAMTS9, DPY19L1, PCDHGB1, HHIPL1, KCTD8, P2RY6, MSI2, KDM4B, ZNF267, HAPLN2, KCNMA1, TGFB1I1, INTS11, RPL27A, GSE1, PHLDA3, FBXW7, POU6F2, RABL6, ZFR2, GNPTG, PKD1, POMGNT1, ATP11A, CPTP, PCDHGB4, SRPK1, STK39, PCDHGA1, TJP2, ARHGAP27, SLC6A15, PRDM12, PCDHGA7, JPH4, PCDHGB5, OSR1, PAX6, TIE1, GNG3, NRXN1, PCDHGA6, FBXO30, HSCB, ZIM2, ADCY9, PCDHGA8, ZDBF2, ZNF707, ATP9B, ANP32B, CNGA3, NOSIP, GFRA1, RPRM, BSCL2, ITGB2, DLX1, CHP2, C1orf174, SLC25A15, KCNH3, GPR25, GSTCD, ZMIZ2, CDR2, CCDC116
Column: mmc9.xlsx-Hypomehtylated_genes-TAS1R3

Genes (108): CSNK1E, BUD13, ERCC5, MAP4K4, IL12RB1, LSM3, ACTN1, FAM162B, FOXJ1, DIMT1, NBPF8, BRPF1, LHB, NBPF9, CELF4, TTLL6, LIN52, RINL, HECW1, SYT15, RBFOX3, ARHGAP11A, NPM1, PPP2R2A, CDH22, ADI1, CCDC77, TNRC6B, SPTBN4, PAX2, NAA40, STMN1, CRAT, PLEKHA4, ALDH6A1, ERCC1, RGS14, H3-3B, CENPK, DACT1, PPWD1, FCHSD2, ERAL1, SRF, TTC39B, KDM5A, KRAS, PTPA, RMND5A, GET1, NBPF20, WDR18, AMZ1, RGS20, CDC14A, RNF213, MOB2, GLS2, UCHL3, TAFA5, RLF, MAST3, ADAMTS10, SNTA1, IFITM10, HSD17B14, ARMC7, LRRC8B, PI4KB, SCGB3A1, XPC, TAPBP, BCL11B, C19orf84, PRAP1, ERBB2, HNRNPUL1, ATP5F1B, FOSB, RNF220, ZSWIM4, KIFC2, NFATC1, DAZAP2, SEC61A1, MRPL39, KCNQ2, RPS19BP1, BIVM-ERCC5, UBE2S, CD8A, GPX1, PSMC1, ANKRD42, PITRM1, ETV2, SLC44A3, LMNB1, PNPLA6, GPRIN2, COL18A1, ATP6V1G1, CMTM8, ZNF573, KLF16, PGAP3, VPS53, AP4E1
Column: mmc9.xlsx-Hypermethylated_genes-WRAP73

Paper: PMC8511801
